Paper: PMC9162863
Source: Rummagene, which extracts columns of genes from supplementary tables. Genes are given as human symbols even where the study used another organism, and not in the table's order.

Column: OMCL2022-5318245.nxml--Gene
Caption: (Version 7.2, USA) and purchased from Micro-gene (Korea). The primer sequences are shown in **Table 1**  PCR primersGYS2PCKG6PC2PKPFKLGC
Genes (5): A4GALT, GYS2, PFKL, G6PC2, GC
